Source: Rummagene, which extracts columns of genes from supplementary tables. Genes are given as human symbols even where the study used another organism, and not in the table's order.

Genes (16): PMS2, ERBB2, EGFR, RNF43, MSH2, RAD50, NRAS, NTRK3, WRN, MSH6, NTRK2, FGFR1, MLH1, MCL1, KRAS, CDK6
Column: fphar-15-1431542.nxml-TABLE_1-Genes

Paper: PMC11347432
